Paper: PMC4412534
Source: Rummagene, which extracts columns of genes from supplementary tables. Genes are given as human symbols even where the study used another organism, and not in the table's order.

Column: pone.0124283.s014.xlsx-Tabelle1-Gene
Caption: observed in all co-cultures with the non-invasive cell line NCI-H1437 (Fig 4A, 4B and **S4 Table**)  Statistical analysis of ELISA and antibody array data.Statistical analysis was performed on the mean values by unpaired comparison using Student’s t-test. p-values are shown for non-invasive NCI-H1437 co-cultures and invasive Calu-1 co-cultures.(XLSX)  Click here for additional data file
Genes (10): CXCL8 CSF2 CXCL1 IL6 CCL5 SERPINE1 CXCL6 VEGFA MIF CCL2

Column: pone.0124283.s013.xlsx-Tabelle1-Gene_Symbol
Caption: type of FBs used. Intriguingly, again half of these genes are linked to NFκB (**S3 Table**)  Upregulated genes from the top ranked canonical pathways identified in all four different co-cultures of each tumor cell line.Selection parameters are: FC<-1.5 or FC>1.5 and p<0.01. Genes linked to NFκB are indicated (see S2 Table). Genes are extracted from the Ingenuity Canonical Pathway Analysis (see also Table 2).(XLSX)  Click here for additional data file
Genes (45): EDNRA OSMR SDC2 STAT3 JAM3 IRF9 COL3A1 C1S MMP1 ITGA5 FGG ITGA2 STAT1 TFPI2 ACTA2 SERPINE1 IL1R1 FGA C5 VCAM1 IL6 VEGFA IFIT3 ORM2 IL1A THBS2 FN1 PECAM1 IL1B CLDN2 OAS1 CP IFITM1 C3 CXCL11 CXCL10 MYH11 MX1 ORM1 FGB MMP14 FPR1 COL1A2 COL1A1 IFIT1

Column: pone.0124283.s012.xlsx-Table1-Gene_Symbol
Caption: genes of NFκB (Table 1; genes which are associated with NFκB are listed in **S2 Table**)  Genes/ gene products reported to either interact with NFκB or are direct/ indirect target genes of NFκB.Unless indicated otherwise, the list is based on the following data base and cited publications: http://www.bu.edu/nf-kb/gene-resources/target-genes/ (Boston List NFκB Target Genes).Takase et al., Clin Exp Nephrol (2008) 12: 181–188.Shelest et al., In Silico Biology (2003) 3: 71–79.Liu et al., Genome Res. (2003) 13: 654–661.Naamane et al., BMC Bioinformatics (2007) 8: 55. (XLSX)  Click here for additional data file
Genes (921): MYLK VCAM1 PDZD2 DIO2 RHOC RAB13 EGFR PPARD CD209 STK39 S100A10 IFT20 SMG7 SOD2 CDKN1A GOT2 NUAK2 RACK1 CDIPT PRKD2 TRAF7 NOD2 EMC7 RAB27A IRF1 LMTK1 BCL2A1 ATXN1 EGF FASLG KLK3 MAP3K8 MBNL2 LRPAP1 CD40LG FGF8 GRB7 IKBKB CHPF MT3 ORM1 JRKL RAB5A SMAD3 ZSCAN12 MAFG KRT6A PTEN RPL18 FRY TGM1 PTGFR NDUFB6 TREM1 CD99 TNFRSF4 TBC1D12 CYP7B1 NCF2 LAMTOR2 CXCL11 BNIP1 ARF5 STARD3 KCNB1 MEPCE PLIN3 RPL10 LTF HFE PRKRA SCO2 ABCB4 FCER2 IL1A CSN3 PPFIA1 ABL1 BOLA2B USP19 TMEM176A LAMA5 CHD4 GTF2IRD1 TRIM29 CSF2 NRP1 SPRR1B AKR7A2 ATP5MC1 SIGLEC8 CTSZ KLRD1 CLIC4 TLK2 REV3L TPBG PJA2 PELP1 PCSK6 ADORA1 NCAM1 AICDA TFEC CNKSR1 UPK1B PTS IL17A RAP2C C4A SERPINA3 BCL2L1 CAMTA2 PLCG2 ACTG1 RAB22A STXBP3 ZFP36L2 SRF DCTN4 CYP19A1 SLC17A9 FZD6 TRIB1 MTAP CXCL10 FADS1 ZNF473 BMI1 AKT1 TNFAIP3 GADD45B TRIP10 CHI3L2 WDR26 AHCTF1 CTDSP1 MAP4K4 IRF2 IRF4 USP48 NLK VOPP1 PRPF39 MUC2 MYOZ1 CAST MRPS2 TAF5L MINDY4 GUCY1A2 CRP TAPBP LEF1 MED1 BDKRB1 INHBA IL1B H2BC5 SAT1 PLLP NOLC1 SMUG1 HLA-DRA RGL1 HERC5 LIPG SLC3A2 IL11 TRIM31 NUCKS1 PDE6D TNFAIP2 DHRSX MYOF PGK1 CCL2 MMP3 THBS1 ZBTB7A ISG20 POLR1C GCLC CYP2E1 ASCL1 ACTN1 H1-0 G6PC1 RHOG TACR1 ADH1A MMS19 RCOR3 CIZ1 HILPDA RNF130 CHRNA6 LCAT CEBPD IFT57 HMOX1 PPP6R1 SP7 GJB1 KITLG TJAP1 ABHD17A GABRA2 IL23A CCL1 APH1B F8A2 ADGRA3 PIK3CA SOD1 CFLAR CCL19 SOX9 FKBP15 DNAJB2 PARD3 FCGRT KISS1 NFKBIA PCSK2 SELE PENK CREBBP NDUFAF4 ENTREP3 CENPO FAP DCAF16 NEO1 LAMB2 DBP RGP1 ZFYVE9 TMEM87A MYD88 MRPL13 HTR2A STAG1 PPP3CB CXCL9 MMP1 CR2 DPP3 PTGES TERT S100A4 GATA3 CYP27B1 CREB3 ADGRL1 STXBP6 PRF1 SLC13A1 CCN4 RAB40B IL15 RGS7 SMARCC2 MPHOSPH6 PIGC CASP1 GPRC5B MAN1C1 TPT1 DUSP1 RAB3A EHF CCL3 GABRA5 EPB41L2 COL7A1 TASL GARRE1 ANGPTL2 NDRG4 RMDN1 ARRB2 MED6 TCTN3 CHI3L1 AMPD2 TUSC3 AIM2 HSP90AA1 ASPA AGT CD3G INPPL1 VDAC3 BUD23 DCN PPP1R13B FAS BDNF BTK APPL1 CCND3 PTPN13 MX2 IL12A HIVEP1 GMPPB URI1 TMEM50A SLC16A4 TPPP3 SDCBP GBP2 DCUN1D1 TNIP1 KCNQ3 AIMP2 COL1A1 SLC3A1 HSD17B8 IL36G CLGN RABL3 HBZ HOXA9 IL1RN RPS16 ARFRP1 TMEM184C VCAN CD69 PLA2G4C ASPH GAL ABCG5 ERAP1 TESK1 TNIP3 PIK3CD ZHX2 COL1A2 APOD ICOS PGLYRP1 MBP PAXIP1 S100A6 ARL1 PRSS22 MICAL2 MX1 DNAJC4 HNRNPH2 AR TRAPPC2L PLAU TNFRSF1B PAX8 MEN1 PTPN6 MDK BCAT2 NPY1R KRT17 CALCB DZIP3 CD80 UEVLD BMP2 FJX1 OGDH CD274 ALS2CL PI3 RAB15 HMGN1 TLR9 GBP1 MLLT10 RUFY1 DYNLRB1 N4BP2L1 PPP6R2 C4BPA SRSF11 EGR1 APOE BDKRB2 CDX1 BLNK SYT1 EPO EIF4H IL22RA1 IRF8 TAOK3 UPP1 PIGV CHRM1 P4HA1 MYO9B NFATC1 PTX3 CCR5 SLC16A1 LAMB1 GJA5 F11R PPM1A CCL17 APOBEC2 TLR2 EDEM3 FCHSD2 MYB FZD10 XPO6 PTGIS PDGFD E2F3 NOX1 VPS28 TRNAU1AP PTGS2 IGSF3 TRAF2 PTPRE FN1 BMP4 SMPD3 DAP CSF3 SYK SMC2 MMP9 STK38 TECR NOL11 CXCL6 PPP1R1A TXNRD2 MCM3AP MCM6 IFIH1 AGER DUSP22 PTGDS ABCA1 BCL2L11 PSME1 HBS1L GCLM LIPT1 TNFSF15 SUCLG1 TFPI2 NFKB1 MBOAT7 IER3 PQBP1 CPA1 ADORA2A OPRD1 CAMK2G C1orf35 TMBIM6 EDN1 FOS PSMB9 COL3A1 SRSF2 ATP6V0A1 TRIM21 TNFAIP6 PTHLH CREB1 UCP2 GCNT1 EEF1A2 RAB29 CTSS SELP SERPINA1 SOWAHC IL2 CYB5A HLA-B TGM2 TRPC1 TNFSF13B DPP4 RFX5 CAV2 LYZ ACP5 CASP4 CLDN2 PRRG4 AQP4 KHDRBS3 DARS1 SPATA19 WNT4 DIPK1A CLU TIFA MITF SLC52A2 CCL28 POLH RANBP3 PMS1 ABCG1 SDC2 GINS1 RRAS KBTBD2 SNX15 BAX TESC GAD1 WIZ HBP1 PYCARD SORBS3 VEGFC IMPDH2 C3 ZPR1 WDTC1 MCMBP ZNF366 HAS1 SLC9D1 CCL23 NFKBIE TCIRG1 GCK PIM1 MMP11 ANGPT1 LPAR6 CD48 PFKM SLC12A7 CBFA2T3 C1D CTBP1 ACTB SH3BGRL ELAVL1 ZKSCAN5 LTA F3 TM9SF1 GFPT2 SLC38A2 SKP1 NOS1 ALOX5AP HNRNPR PRMT2IP PHF1 NDUFB7 RAG1 NFKBIZ SIRT2 BGN CD58 AMACR CXCL5 MVK BUB3 MECP2 CASP10 CD86 ABCG8 HIP1 GJA1 PRL GRM2 CTNNAL1 MBD3 CSF1 ASRGL1 HMGB2 NDUFV2 SARM1 IL13 RIPK2 FABP6 TAPBPL CHMP2A PAFAH2 PSMD7 TF IRF7 EBI3 TICAM1 BEX4 LCN2 ARPC5 NR4A1 MTMR14 ARHGAP6 PSMD4 SIRT1 PGAP6 PSME2 SIAH1 CTSB ALDH1L1 YY1 CCL4 PRKCD ICAM1 PDZK1IP1 NOC2L B2M PTPN1 MOCOS ENG RBBP4 RFC2 ZMYM2 BST2 TRAF1 TNF DMP1 MFAP3L METTL2A LAIR1 RGS19 BPGM IL32 TRIB2 CDC37 PDGFRA NOS2 SAA2 RABL2B DPH1 RND1 OLA1 RNF6 ATP1A2 MICALL2 IFI44L UBE2L6 PRKACA TPMT CHTOP ATP5IF1 GABRA6 GSTP1 CXCL2 CCL4L2 ATRNL1 KRT3 MTHFR HGF AFP MZT2B TFPT CD40 GNRH2 BACE1 SENP3 MLLT3 RC3H2 INVS PPP1R15A KLF10 PRPF38B PLA2G4A AMH PIGF SKP2 TRPV2 SNUPN DHRS7B ETV6 HOXB6 TMEM254 IL2RA GGNBP2 TRIM22 VPREB3 PIBF1 PIK3AP1 TP53 SPACA9 CXCL1 IER2 IL6 HLA-G TMOD3 NRG1 PPP5C JUNB GREM1 PDYN USP16 BCL7B LY6H CFB CKAP4 PLPP3 ACTA2 LDLRAD4 ART1 CCL20 IL12B DMXL2 ASS1 ZBTB14 HSD11B2 TNC TFF3 ABCC8 SERPINB7 OXTR DNAH3 NLRP2 PKP4 SCARB2 IRAK3 WT1 PANX1 PDK2 GRIN1 FSTL1 LTB TRIM45 KLC2 MKRN2 PSMG2 HLA-A STAM UBE2M RSRP1 IKBKE IL27 PLAT HPSE SERPINE1 KCNN2 HSPA2 IL10 IL15RA SLC66A2 IBTK ADRA2A SERPINE2 CAV1 LIMK1 CXCL3 SLC11A2 MXRA7 ALOX5 PPP2R5E ADAM19 BTRC SULT1A2 GZMB APP F8 ZNF544 RFPL2 PDE7A GNAI2 MADCAM1 CD38 TUBB3 RBFOX2 NR3C1 IFIT3 FSTL3 NPLOC4 DNASE1L2 OLR1 CXCL8 KCNK5 SERPINB1 VIM ZMIZ2 AKR1B1 ALOX12 CLNS1A ERI3 CA4 DPYD RBP1 RPS4X CYREN TNFSF10 IFI16 HAMP ITGA5 HINT1 BRCA2 AVPR1B CCL5 CNNM3 SCNN1A NF2 ITPKC SBF1 CCL22 IFNG FTH1 DNAJC8 MRPS7 KLF11 POLDIP3 TWIST1 CDK10 AP1S2 BNIP3 LBP ZNF212 CNOT1 THAP7 THOC1 MAP4K1 GID8 FEN1 VPS53 ADRA2B IFNB1 PDGFB TAP1 SAA1 IGFBP2 CYLD G6PD RBPJ APOC3 ABCB9 TFE3 PLK3 PIM2 CCND1 ABCC6 NR4A2 DGUOK PLCD1 SERPING1 ENO2 SDC4 ERBB2 HBE1 REL BCL3 KRT15 TNPO1 ELF3 CCND2 POMC CYFIP1 CHST15 IL4I1 B3GAT3 ST6GAL1 SPP1 SLC16A3 LYPD1 QKI PELO LPL SUPV3L1 OPN1SW SLC6A6 PPDPF MYC RAG2 HIF1A XDH ZNF20 TNFAIP1 NBPF3 GNS FAM117A DIMT1 ABCB1 CCR7 BBC3 SLCO4A1 CCL15 TNFRSF9 TLN1 AMIGO2 ALAS1 CASP8 STAT5A RELB PRKAB2 CALCR DUS1L DALRD3 C2CD2 CFH DENND2B HERC2 SNAI1 BCL2 WNT10B GRIN2A GNPAT IL9 NFAT5 THBS2 CHFR EPHA1 DHX40 PCNA ST8SIA1 PEA15 NQO1 CD83 NFKB2

Column: pone.0124283.s012.xlsx-Table1-Ensembl_Gene
Genes (910): CHST15 ZNF544 RNF130 ARHGAP6 GMPPB ZPR1 RIPK2 IFNB1 INVS CNKSR1 BACE1 TASL F11R APOE SOD1 CASP4 SIRT2 TNFRSF4 RPS27A HSPA2 RFC2 SP7 HSD11B2 CD3G EDEM3 TRPV2 PTGFR SLC3A1 MYOZ1 FOS IL13 CHFR TF IER2 ADORA1 SPATA19 CTSZ ANP32B HNRNPH2 N4BP2L1 CASP8 SMC2 TMEM184C TWIST1 MICALL2 CAST RAG2 RSRP1 TFPI2 TLK2 EBI3 LIMK1 MCM6 CNNM3 MAP3K8 SMG7 MAP4K4 ABCB9 MOCOS GNPAT ACTG1 PRKD2 CXCL8 ST6GAL1 IL12B GID8 RPS4X GPRC5B TNIP1 IL2RA VEGFC PPP1R13B EHF ENTREP3 KANSL1L BEX4 ZHX2 ZSCAN12 LAMTOR2 GRIN2A DARS1 S100A6 MMP11 LYZ STK38 NLRP2 CTSB SERPINB7 GCK G6PC1 MDK C1D SNAI1 CAMK2G FAS OPRD1 BDKRB1 TPPP3 NDUFB7 CYLD ALS2CL RPL10 GAL GJA1 RELB CD83 ALOX12 DZIP3 MYC TPMT SLCO4A1 RGS7 TMOD3 ABCB4 DUSP22 IRF7 CD209 SLC6A6 DMXL2 RABL2B ICAM1 MLLT3 FZD10 SERPINE1 CASP10 SERPING1 PTPN6 CHTOP PKP4 TESC ACTA2 SERPINA1 PI3 CD40LG MXRA7 SLC16A4 PDYN PFKM CXCL11 TNIP3 NLK GRB7 APPL1 PTPN13 TMEM176A SORBS3 SRSF2 SERPINA3 SPP1 STAT5A RUFY1 HLA-G ARPC5 GNRH2 THBS2 MBD3 IGSF3 F8 MX1 PTGS2 S100A10 ABCC6 THAP7 MMP1 RAB5A APOD MBOAT7 PLA2G4A IL23A DIMT1 OLA1 SRF TNFAIP2 METTL2B CBFA2T3 ART1 STAG1 EPHA1 IL1A G6PD NBPF3 TACR1 PDE6D ZFYVE9 SARM1 STK39 COL1A2 UPK1B ADRA2A RAP2C METTL2A CCND2 SIAH1 PAFAH2 PIK3CA PHF1 GATA3 ENG TBC1D12 THOC1 BMI1 HAMP KRT15 REL TNFAIP6 PEA15 ACP5 HBS1L ANGPTL2 PPP2R5E TNFRSF9 RPS16 BST2 NOS1 ABL1 MMP3 PPP6R2 UBE2M MMS19 RANBP3 SIRT1 JRKL WNT10B TIFA MAFG NOC2L ZBTB14 AR AKR7A2 TGM1 CD99 IKBKB UCP2 CSF1 KITLG ST8SIA1 SELE HPSE NFKBIE PCNA RHOC S100A4 QKI PIM2 TREM1 CYB5A PLA2G4C WNT4 CXCL10 SIGLEC8 ADGRL1 SERPINE2 DUS1L PTGIS LAMA5 MPHOSPH6 HINT1 B3GAT3 LMTK1 DGUOK RAB3A P4HA1 PCSK2 B2M NRG1 ORM1 MEN1 BTK MBNL2 CD274 SLC66A2 IMPDH2 EDN1 RHOG ZNF473 ALOX5 NPY1R PELP1 CLGN TLN1 BCL7B TAOK3 NDRG4 TMBIM6 IL4I1 GFPT2 CYREN YY1 ELF3 BCL2 HNRNPR BCL2L11 TPT1 PRSS22 WDR26 ARFRP1 MINDY4 PSME1 CCL19 SNUPN PYCARD LYPD1 AMIGO2 ASS1 E2F3 IL1B IL15RA PDGFD CREBBP USP16 PQBP1 NOX1 RGL1 PLAT DUSP1 UEVLD SAA2 PSMD4 IFT20 CASKIN1 DNAJC4 RABL3 GUCY1A2 PMS1 POLH TRNAU1AP SLC9D1 GCLM NOD2 CRP POLDIP3 IL27 PRRG4 ADH1A SBF1 TRIB1 PLPPR1 GNS GRIN1 ANGPT1 PRF1 SOX9 ICOS TCIRG1 IFT57 XPO6 TGM2 POLR1C CXCL2 EMC7 PCSK6 SMARCE1 CREB1 PSMD7 GOT2 DPH1 MLLT10 SUCLG1 HBE1 ZNF366 ARL1 TNFRSF1B AMPD2 BRCA2 RFX5 PLCG2 ELAVL1 PGK1 ACTB PDZD2 NEO1 HMOX1 TXNRD2 ACTN1 CTSS PPP3CB KLK3 CDKN1A KCNB1 PPP1R15A CXCL6 POMC CLDN2 BOLA2B EIF4H DCTN4 RAB22A LAIR1 RGS19 CNOT1 PLK3 TRPC1 BDKRB2 CAV2 SMPD3 BTRC IL36G ABCG1 SYK PDZK1IP1 TAF5L IGFBP2 RAB29 FKBP15 SLC17A9 PIK3AP1 SDCBP MYO9B HBZ NFKB2 IL22RA1 IFIH1 HIVEP1 TMEM254 SLC16A1 RND1 STXBP6 C3 TRIP10 LIPG CHI3L1 MRPS7 ZNF212 BNIP3 CSN3 VIM DNAH3 MTAP ARF5 CD38 SYT1 USP19 CYP19A1 GADD45B NDUFV2 KCNN2 BUD23 TNFAIP3 PDGFB HFE CASP1 NCAM1 AIMP2 VCAM1 TM9SF1 FADS1 KBTBD2 PLAU NDUFAF4 PARD3 AMACR H1-0 ASPA OGDH DIO2 BBS1 GZMB CXCL1 AGER DNASE1L2 VOPP1 KCNQ3 BGN BUB3 SPACA9 RAB40B ADAM19 LIPT1 DAP PTPN1 PDE7A TAPBPL NDUFB6 PRPF39 CTNNAL1 IL32 PELO ADGRA3 ALAS1 CDIPT ZNF20 AKR1B1 TAP1 DCUN1D1 FZD6 GABRA5 PTEN RBFOX2 CD69 HIP1 IL1RN PIK3CD DCN CHRM1 SMUG1 MZT2B CRYBG1 MT3 GJB1 ERBB2 CDC37 RACK1 INPPL1 NR4A1 BCL3 SULT1A2 SDC2 ZMIZ2 SMAD3 MUC2 PPP5C AGT CCL1 APOC3 AHCTF1 ALDH1L1 STXBP3 ATP6V0A1 TNFSF15 IL17A TRIB2 ZMYM2 ATRNL1 PIGC PLLP TMEM87A RFPL2 TFEC ENO2 CHRNA6 PIBF1 GAD1 NFAT5 SNX15 MYB HOXB6 PSME2 CHPF CD48 MMP9 ADCY3 CHI3L2 AQP4 MAIP1 RBP1 PRPF38B ELL2 KLRD1 AFP PANX1 AKT1 SLC52A2 TPBG SH3BGRL TCTN3 VCAN TRIM21 CXCL5 NR3C1 MKRN2 CSF2 TECR HTR2A BCL2A1 LBP FJX1 GSTP1 CLU PPFIA1 SELP HMGB2 PRKCD TFF3 RPL18 TLR9 FTH1 RNF6 TP53 CENPS RBBP4 NFKB1 CYP27B1 ALOX5AP ITPKC MTHFR LAMB1 HNRNPK MBP CCND3 BCL2L1 CD40 EEF1A2 CCN4 ARHGEF40 TUSC3 INHBA DENND2B EGF SENP3 NPLOC4 ZKSCAN5 C1orf35 IFIT3 CFLAR BDNF GCLC FASLG FN1 MX2 PPDPF MCM3AP ERAP1 KLF10 SKP1 FAT1 DBP AMH CIZ1 CA4 MED6 ABCA1 SLC38A2 MVK CCL28 GINS1 CCND1 FCGRT CD58 SUPV3L1 NFKBIA TNFAIP1 PIGV COL3A1 RC3H2 APH1B HMGN1 PENK HGF MECP2 SCARB2 APP PRKACA IL9 BNIP1 MCMBP TNC CALCR GTF2IRD1 AVPR1B CCR5 TFPT OPN1SW SERPINB1 GBP1 SLC11A2 KRT6A SDC4 TNFSF13B FAM117A SAA1 PTPRE IL12A PJA2 PTS KCNK5 TRIM22 KHDRBS3 CCL20 RRAS PLPP3 ISG20 MRPS2 GBP2 FABP6 BCAT2 TRIM45 GREM1 CCL22 DCAF16 STAM LPL STARD3 GARRE1 ETV6 PGLYRP1 RCOR3 ATP5MC1 AICDA CD80 LCN2 C2CD2 SLC13A1 ZBTB7A SOWAHC NFATC1 SLC16A3 LRPAP1 LTF CD86 NOS2 MITF C4BPA APOBEC2 PAXIP1 PLIN3 RBPJ H2BC5 VDAC3 TFE3 ABHD17A FSTL3 ASCL1 PIM1 DHRS7B CLNS1A MED1 CKAP4 DIPK1A LAMB2 SLC3A2 WIZ NUCKS1 EPO DMP1 REV3L ABCB1 HSP90AA1 UPP1 TNPO1 TLR2 CCL2 IER3 TRIM29 PRMT2IP MTMR14 HIF1A CR2 RMDN1 OLR1 MADCAM1 DPYD BLNK MEPCE CSF3 HERC2 KISS1 DHX40 TRAPPC2L FCER2 LCAT RAB27A MYD88 SPRR1B CPA1 FAP TJAP1 PDGFRA NQO1 IST1 ATP5IF1 LDLRAD4 URI1 PTHLH BAX PRKRA EGFR SCNN1A NR4A2 HAS1 CYP7B1 JUNB WDTC1 XDH LY6H HBP1 IRF2 F3 ADORA2A GABRA2 PPM1A CLIC4 BPGM CYP2E1 EGR1 DPP4 WT1 CCR7 IL2 CDK10 EPB41L2 RAG1 VPREB3 DYNLRB1 USP48 CDX1 TICAM1 GABRA6 PGAP6 FCHSD2 BBC3 RAB15 SLC12A7 BMP2 NOL11 SMARCC2 PSMG2 MRPL13 SKP2 PLCD1 MAN1C1 IL10 FAM193B FGF8 CTBP1 PAX8 ATXN1 COL7A1 TMEM50A AIM2 VPS28 CAMTA2 PPP6R1 PTX3 LPAR6 AP1S2 ABCG8 IL11 DHRSX PTGES ERI3 NOLC1 IRF8 TRAF1 ASRGL1 CCL17 ASPH CTDSP1 ATP1A2 TESK1 KRT17 IFI16 MYOF NUAK2 FRY IL15 CFH PIGF PDK2 COL1A1 TNFSF10 HOXA9 GCNT1 ARRB2 RGP1 CXCL9 CHMP2A RAB13 UBE2L6 IFI44L HLA-A PPP1R1A CEBPD BMP4 MFAP3L IL6 MAP4K1 CREB3 SAT1 LEF1 CHD4 PTGDS VPS53 HLA-DRA ABCG5 NRP1 IFNG KLC2 NF2 SRSF11 KLF11 OXTR KRT3 NCF2 IRF1 IRAK3 CXCL3 FEN1 ZFP36L2 TRAF2 MICAL2 GNAI2 TERT ABCC8 IBTK CAV1 ITGA5 HERC5 GRM2 IRF4 NFKBIZ FSTL1 PRKAB2 PPARD CALCB MYLK PRL DNAJC8 THBS1 DALRD3 DNAJB2
